Source: Rummagene, which extracts columns of genes from supplementary tables. Genes are given as human symbols even where the study used another organism, and not in the table's order.

Genes (9): BCL2, CKS1B, GAPDH, JAK1, MCL1, MYC, STAT3, TIMP1, VEGFA
Column: TACS_25_1953142.nxml--Gene
Caption: Abcam (Cambridge, MA, USA), and the specific information of primary antibodies was shown in **Table 1**  Primary antibody informationCKS1BCleaved Caspase-3Cleaved PARPJAK1p-JAK1STAT3p-STAT3Mcl-1c-MycTIMP-1Bcl-2VEGFGAPDH

Paper: PMC8366641
